Paper: PMC10089660
Gene lists read by software from the paper's tables and supplementary files (Rummagene). Names were converted to human gene symbols, whatever the organism studied; row order is not kept.

Column: elife-75191-supp1.docx-2-Target_gene
Caption: cancer cell lines, cell secretomes, xenograft mouse and human patient sera and tissues (see **Supplementary file 1—supplementary file 1a and b**)  Patient clinical information.(a) Information of human lung cancer patients (cohort #1). (b) Clinicopathologic information of human lung cancer patients (cohort #2). (c) Clinicopathologic information of human breast cancer patients (cohort #3). (d) List of siRNA and shRNA sequences. (e) List of oligonucleotide qPCR primers
Genes (9): ATF3, ATF4, ATF6, FUT8, PON1, PON3, RPS27L, SLC35C1, SREBF2

Column: elife-75191-supp1.docx-3-Target_gene
Genes (42): AGT, AR, ATF2, ATF3, ATF4, ATF6, BMP2, CDKN2A, CXCL1, CXCL10, ESR1, FCSK, FPGT, FUT1, FUT2, FUT3, FUT4, FUT5, FUT6, FUT7, FUT8, FUT9, GMDS, IGF1, IL6, LMNB1, MAPK14, MMP3, MMP9, MTPN, NFKBIA, POFUT1, POFUT2, POFUT3, POFUT4, PON1, PON3, PRL, SHH, SLC35C1, STAT3, TP73
